Paper: PMC12323545
Source: Rummagene, which extracts columns of genes from supplementary tables. Genes are given as human symbols even where the study used another organism, and not in the table's order.

Column: rmdopen-11-3-s001.docx-0-Abbreviations
Genes (141): ADA, ALCAM, ANPEP, ARTN, AXIN1, AXL, AZU1, CASP3, CCL11, CCL13, CCL15, CCL16, CCL19, CCL2, CCL20, CCL23, CCL24, CCL25, CCL28, CCL3, CCL4, CCL7, CCL8, CD163, CD244, CD274, CD40, CD5, CD6, CD8A, CD93, CDCP1, CDH5, CHI3L1, CHIT1, CNTN1, COL1A1, CPA1, CPB1, CSF1, CST5, CSTB, CTSD, CTSZ, CX3CL1, CXCL1, CXCL10, CXCL11, CXCL16, CXCL5, CXCL6, CXCL9, DLK1, DNER, EGFR, EPHB4, FABP4, FAS, FGF19, GDF15, GDNF, GP6, GRN, HGF, HSPG2, ICAM2, IGFBP1, IGFBP7, IL10, IL10RB, IL12B, IL13, IL17A, IL17C, IL17RA, IL18, IL1R1, IL1R2, IL2, IL20RA, IL2RB, IL4, IL5, IL6, IL6R, IL7, ITGB2, KITLG, KLK6, LIF, LIFR, LTA, LTBR, MB, MEPE, MMP10, MMP2, MMP3, MMP9, MPO, NRTN, NTF3, OSM, PCSK9, PECAM1, PGLYRP1, PI3, PLAUR, PON3, PRTN3, RARRES2, RETN, S100A12, SCGB3A2, SELE, SELP, SFTPD, SIRT2, SLAMF1, SPON1, SPP1, SULT1A1, TFF3, TFPI, TGFA, TIMP4, TNF, TNFRSF10C, TNFRSF11B, TNFRSF14, TNFRSF1A, TNFRSF1B, TNFRSF9, TNFSF10, TNFSF11, TNFSF12, TNFSF13B, TNFSF14, TREML2, TRRAP, TSLP
